Gene lists read by software from the paper's tables and supplementary files (Rummagene). Names were converted to human gene symbols, whatever the organism studied; row order is not kept.

Genes (10): CXCL16 FPR2 CXCR3 CCR4 C5AR1 CXCL8 CCR1 C3AR1 CCL5 CCR7
Column: IID3-9-157.nxml--node_name
Caption: the red, yellow, and gray modules (Figure 5C) identified CXCL8, CCL5, CCR7, CXCR3, and CCR**1**  Key gene scoreCXCL8CCL5CCR7CXCR3CCR1C3AR1FPR2C5AR1CXCL16CCR4

Paper: PMC7860604
